Paper: PMC5687645
Gene lists read by software from the paper's tables and supplementary files (Rummagene). Names were converted to human gene symbols, whatever the organism studied; row order is not kept.

Column: oncotarget-08-88782.nxml--Gene
Caption: SNPs according to BCG therapy but not significant in the TUR only group (Table **4**)  Significantly opposing inflammatory gene variants associated with progression in NMIBC patients in the discovery cohort who received BCG and TUR only treatment# of no eventsCD40CD4IL2RACD34CSF3
Genes (5): CD34, CD4, CD40, CSF3, IL2RA

Column: oncotarget-08-88782-s002.xlsx-Sheet1-Unnamed_1
Caption: this study we genotyped 372 tagSNPs in 27 candidate genes of the inflammation pathway (**Supplementary Table 2**)
Genes (27): CD34, CD4, CD40, CD44, CD8A, CSF3, CXCL8, CXCR4, ICAM1, IFNG, IL1A, IL1B, IL1R1, IL1R2, IL2, IL2RA, IL2RB, NFKB1, NFKB2, NFKBIA, NFKBIB, PTGS2, RELA, RELB, TGFB1, TLR2, TLR4
